Gene lists read by software from the paper's tables and supplementary files (Rummagene). Names were converted to human gene symbols, whatever the organism studied; row order is not kept.

Genes (33): ACSL4 ALDH18A1 ATP5F1A BCL2 BID CLPP CLPX COX4I1 ERAL1 GCLC GFM1 GPX4 GSK3B GSTA1 HSPA8 KEAP1 MRPS35 MT-CO1 MTHFD2 NDUFA9 NDUFS2 NDUFV2 NQO1 OAT RIPK1 RIPK3 RPS6 SDHA SHMT2 SIRT3 SQSTM1 TRAP1 UQCRC1
Column: v1.xml--Name

Genes (14): F10 F12 F13A1 F5 F9 FGG HRG KLKB1 PLAUR PLG SERPINC1 SERPING1 VTN VWF
Column: mmc7.pdf-4-Unnamed_0

Genes (5): IRF1 NR1H3 PPARG SREBF1 STAT1
Column: mmc7.pdf-7-Unnamed_8

Genes (17): BLTP2 CFD CLIC6 CPNE2 ENSA EPHA2 FAM114A1 FBXO38 FMC1 KCNJ15 PLAAT3 PLEKHM1 RAB11FIP4 SLC7A9 TDRKH THOC3 TOP1MT
Column: mmc7.pdf-15-Unnamed_6

Genes (31): AKAP12 ATP11A B4GALT1 C8G CFB CLU CORO1A CPN2 EPHA2 F10 F12 F13A1 FN1 GC HRG IL1RAP INAVA ITIH1 MEP1B NCF2 NDST1 OSMR PDK4 PECR PLAUR PLOD2 PNPLA2 SELENOP SQSTM1 SUGCT TXNIP
Column: mmc7.pdf-16-0-10_Relative_P-5rotein_Level

Genes (32): AACS ACY3 ADIPOQ ALB AMACR APOH AZGP1 CCM2 CCN2 CFP CP CPB2 CROT CRYBG3 CYBB EGFR GP1BA HGFAC IVD KNG1 LYPLA1 MEP1A PIP5K1A PLAU PLIN2 RASA3 SERPINA6 SLC9D1 SYPL1 UGT3A1 VILL VWF
Column: mmc7.pdf-16-5

Paper: PMC13635565
